Paper: PMC9173662
Source: Rummagene, which extracts columns of genes from supplementary tables. Genes are given as human symbols even where the study used another organism, and not in the table's order.

Column: 41385_2022_534_MOESM4_ESM.xlsx-Sheet1-ensembl_ID; 41385_2022_534_MOESM4_ESM.xlsx-Sheet1-gene_symbol
Caption: high expression of several complement genes in the mesothelial cells (Fig. 9; Supplementary file **4**)  Supplementary File 4
Genes (36): C4BPA C1S C7 ITGAM CFD C1QB C2 CD93 C5AR1 CFH SERPING1 MASP1 CALR CR1 CPB2 CD59 C3 CD55 CLU CFI VSIG4 CFB C6 C1QBP C3AR1 FCN1 CFP FCN3 ITGB2 ITGAX VTN C8B C1QA C1R CD46 C1QC
